Paper: PMC9838271
Gene lists read by software from the paper's tables and supplementary files (Rummagene). Names were converted to human gene symbols, whatever the organism studied; row order is not kept.

Column: 41390_2022_2431_MOESM2_ESM.xlsx-Supplemental_Table_S1-Gene_names
Caption: identified by LC-MS/MS analysis were selected as candidate urinary sEV biomarker proteins (Supplementary Table **S10**)  Supplementary tables
Genes (1543): CDH2, NECTIN1, CST4, FLOT2, EFNB1, CLCA4, IFI30, APOC1, TNFRSF8, ANGPTL6, LEAP2, FBLN7, BHMT2, CNP, CLEC4G, DSC2, ITIH2, CUTA, UBE2L3, PCDHGC3, EGF, ANGPTL2, DDAH1, ULK3, HLA-DMB, NOTCH1, FREM1, H1-2, ATP6V1C1, LILRB4, CTSV, JUP, MMRN2, FAM3B, ANP32A, GPI, GRN, HSPD1, OLR1, TALDO1, DNASE2, CRYM, SLC3A2, COBLL1, IST1, LMLN, RAB10, BGN, CTSB, LRRC19, ARPC3, CD5L, PEBP1, ADAM22, GALE, MAN2A1, EPS8L1, SULT1A1, FBLN2, CDHR5, TFF1, H1-0, ATP5F1B, DSG2, JAG1, GCNT2, TRHDE, GPR155, PTPRK, SHISA5, MDH1, COPG1, SPON1, APOE, ERP44, MUC5B, SLURP2, HAVCR2, SCIN, ATP6V1B2, LMAN2, HSPA9, KL, DDX39A, CCT3, NRP2, TUBB, APLP2, ORM2, SLC5A12, SERPINB3, RNPEP, OAF, GDPD3, IFNAR1, CPM, PGP, PCDHGC5, CANX, GALNS, TMEM106B, BLMH, FGFR2, ATP5PD, IL6ST, TREH, MMP2, APPL1, VMO1, TCN2, AFM, GOLM1, NAPRT, TTR, SMPDL3B, WASL, CNTNAP3, B2M, SLC1A1, LTF, HPD, SIGLEC1, NEU1, PDCD6, STX3, AOC1, LCP1, FTL, NIN, C3, HMCN1, TTN, ANO6, SPOCK2, UPK2, SERF2, CA12, TIMP2, CAVIN1, SAT2, DPP7, FABP5, GGACT, GC, CC2D1A, SLC5A8, S100P, ABI3BP, PROS1, MPO, PHGDH, MASP2, SPRR3, EPCAM, BCAN, CD59, SCPEP1, AMY2A, CPVL, YWHAH, SNAP23, MDH2, GPD1, GDF15, CAB39, FBN1, CYSTM1, PPM1L, PDIA4, PSAP, MMP9, BAIAP2, CLU, JCHAIN, EZR, TLR2, VNN1, VDAC2, DBI, PDXK, ITIH1, SPRR2B, ACVR1, PHPT1, IL2RA, QDPR, CTSH, HEG1, LRPAP1, ITIH3, ENPP3, ISM2, FCN3, HADHA, SORL1, ADGRL1, TMEM256, VPS37B, NBL1, SCUBE2, CACNA2D1, OTUB1, NT5C, SIRPB1, CCT6A, CPB2, NRXN1, NOTCH3, RBBP9, ADH5, CDH1, PPIA, ACP2, TUFM, PDCD6IP, DEFB1, CDH15, TF, HSPA1B, FN1, MITD1, SLPI, UMOD, F9, S100A12, CCT5, PSME1, CAPN1, LY6H, LY75, C7, VASN, FAM234A, SKP1, CD84, HSPA4, C4A, VCP, CREG1, SPINT1, FSTL4, COL28A1, CALR, PKM, CPN2, ALAD, GNB1, ARSA, CELSR2, PIK3IP1, DLK2, AHNAK, SORD, SLC2A2, MGAT5, LYPD6B, CD9, PCSK1N, APOA1, RARRES1, GAS6, PACSIN3, VTA1, NIT2, BHMT, CPXM2, GALC, NUDT5, SERPINB12, GLB1, COLEC12, MLEC, GNA13, THSD7A, CCT4, SELENOP, PLSCR1, HRG, ADAMTSL2, PSMA5, SMPDL3A, CIAO1, STK11, SLC7A8, PAXX, DSC3, PI16, CNTFR, HLA-DRA, G6PD, GATM, EPHA4, FLOT1, FGFR1, SERPINF2, IL1R1, MYOC, MAMDC2, SLC23A1, DAG1, CSPG4, IGLL5, PEF1, CADM4, CSTB, TKT, LDHB, TMT1A, CDH23, ECM1, ACTN4, ACO1, PROC, UCHL1, AZU1, SMPD1, CASP14, PKP1, PGLS, F7, RAB7A, BAX, ASL, SUCLA2, ITM2B, GSTP1, NOMO1, CDH5, GMFB, FGA, ABHD14B, DEFA3, ARL8B, ERO1A, TPP1, VSIG4, NPR3, PARK7, CHMP4A, LPL, PROZ, WDR1, F2, EPHA7, ALDH6A1, IDH2, TMSB4X, PAFAH1B1, NQO2, ENTPD5, CDH6, C5orf15, CBR1, SAMM50, HNRNPA2B1, LAMC1, ALDH1L1, C6, LAMB1, RPS8, LCN2, CTSS, SLC44A1, HS6ST2, CD177, NHERF1, THBD, TGOLN2, NRCAM, PAPPA2, PRH1, GGH, HMGB1, CDH13, ATP6AP1, SLCO4C1, AHSG, PROM2, NDUFB10, TNC, CALM3, ALDOA, RARRES2, GUSB, FGL1, CLRN3, SPINT2, CAP1, TM7SF3, CCT8, SDC2, PRKCSH, H4C1, ACVR1B, LASP1, PODXL, COL4A2, PLS3, CPQ, CRP, C4B, TLN1, PPP2CA, SPARC, VCAN, IGFBP2, MXRA5, PALS1, SLC22A12, HMCN2, CA4, CZIB, LCN1, SOD2, PITHD1, PCDH1, CHCHD3, LCAT, NHLRC3, MAN2B2, CFL1, PPIC, GDI2, CTSG, S100A10, GLRX, IGFLR1, AKR1C3, DDC, HTRA1, NCSTN, LDLR, GP5, GPRC5C, CFHR2, PRNP, EVPL, OMD, TNFRSF10C, FCGR3A, SLC4A4, SELL, EGFR, ANGPTL3, HDGF, IL1RAP, PPP2R1A, VPS28, DCHS1, LBP, CAND1, GALNT7, SRGN, TMOD3, KCP, MARCKS, GDI1, MIOX, PCBP1, C16orf89, SNX18, GOT2, CDHR2, EEF1D, DAB2, COL1A2, PGLYRP2, SLC25A5, LTA4H, MSN, RCN3, EPHB6, HSPA5, LRRN4, ABCB1, SLC36A2, ITIH5, SLC34A1, EIF5A, SPTAN1, GCHFR, PRDX5, SLITRK3, ULBP3, SORT1, DLL1, GLOD4, HGD, FDX1, SLC13A3, MVB12A, SLC12A3, CST3, MGAM, B4GALT3, DMP1, QPRT, ATP6V1H, B4GAT1, SLITRK4, RALA, TMEM192, CLEC3B, SLC5A9, PITPNA, GRHPR, GP1BA, LOXL2, ARMH4, SEMA7A, CRYAB, NPR1, PGA5, EHD1, NSFL1C, SLC26A4, APRT, TTC38, S100A11, C8G, OGFOD3, FGG, ZDHHC1, RAB29, ANTXR1, COCH, NUTF2, F11R, PPIB, ATP6V0A4, GAS1, XYLT2, CR1, RAB5B, THY1, SBSN, CD33, DPT, COMMD9, COL12A1, EFCAB14, CUBN, CALML5, VIM, DCXR, ADGRG1, PKD2, GNS, PFKL, MYL6, PRTN3, TMPRSS2, SERPINI1, S100A7, MXRA8, NCAM1, EPHB2, LPA, RANBP1, HPGD, MUC1, CTSZ, TRPV5, RETN, CTSA, ANXA3, IGK, A2M, ADGRG6, ADAMDEC1, ASRGL1, GBA1, SLC22A6, GSTO1, THBS4, SERPINA7, LNPEP, SERPINB4, ACAN, ACY3, SOD3, NUCB1, SET, NUCB2, MUC6, AXL, MIA2, HSPG2, S100A14, SLC31A1, C9, APOH, PLA2G15, CAPN7, SPP2, EHD4, RAPGEF3, RAB13, PSPH, HSP90B1, PRSS8, BBOX1, C1R, S100A9, LAMP2, ESD, COL5A1, YWHAQ, CLSTN3, CALB1, AGRN, SERPINB6, LAMP1, CCN2, MAN1C1, CAPZA2, FUT6, EPHB3, EPS8L2, PCDHB3, ENPEP, ATP6V1G1, MYO6, CSRP1, LAP3, ARHGDIA, GDA, LAMB2, COL14A1, CD63, IGFBP3, GUCA2A, PTER, COPB2, CEACAM8, RCN1, LGALS3, BKGD, ENDOD1, LGALS7, VPS36, MET, SCUBE1, ATP6AP2, SLC17A5, ALDOB, COL4A6, PDCD1LG2, GPX1, PTMS, SERPINB5, QSOX1, TXNDC16, ENPP4, LSR, SLC44A4, GALNT18, CFHR1, SERPING1, RNASE1, DDR1, CORO1A, ATOX1, ABHD14A, PI3, NPC2, SHISA7, ALCAM, CTSD, CD1D, GAPDH, RPS12, SERPINA6, SHBG, IGFALS, ADH6, FURIN, PTGR1, C1QBP, ADGRL3, HPX, GNAS, SLC2A5, MEPE, GNPTG, PLBD2, AHCY, CEL, LILRA5, ACTR3, BDH2, CST6, NTN4, SULT1C2, ANPEP, KLK7, PPL, ARF1, MYO1C, RDX, SEMA6C, RALB, LRP1, COL18A1, RENBP, VWF, KIF23, COL4A5, MASP1, MUC20, SLC5A2, ACE, HK3, TTYH3, ICAM1, PLCD1, NUCLEOLIN, C5, SLITRK6, CPNE8, ADGRL2, PTGDS, MFSD12, TSPAN1, HYAL1, PTPRM, CFH, FRK, POMGNT1, CAPZA1, SUSD2, MTHFD1, IFT25, SLC3A1, GALNT1, PTPRN, ANGPTL1, MUC2, TYMP, DNPH1, FCN2, CTSF, IGFBP6, VAT1, UGP2, IL18BP, BOLA2, RAB11A, ASS1, ATP6V1A, CNDP1, COTL1, FLRT2, DYNC1H1, IDUA, HNRNPU, FLNA, SLC6A19, MAN1B1, MYDGF, MIA3, MELTF, COL15A1, PDGFD, PTGES3, MAN2A2, LRRC15, BLVRB, MAN2B1, PSMF1, BSG, FABP1, ARHGDIB, MINPP1, GCA, PSAT1, GPRC5B, TMEM176A, ENPP7, OSCAR, MTAP, ST6GAL1, FGB, HBD, CD300LG, LSAMP, GNA11, CALU, PCOLCE, COL11A2, TRIM29, PIGR, ECH1, NRXN3, FSTL3, SECTM1, CDC5L, KRT18, HP, TUBA1C, CDSN, ATP6V0A1, CD44, CD151, SLC35F6, ASAH1, PTPN13, PLG, TWF1, SLC15A2, H2AC14, PSMA7, AQP1, SERPINB1, SCARB2, SLC38A10, FBN2, CILP2, DSG1, PTPRJ, NPTXR, ICOSLG, NCAM2, CSTA, CANT1, WFDC2, PNPO, TACSTD2, SPOCK1, GAA, PRG2, SFTPD, GSS, CEACAM7, C1QTNF5, DSTN, PPT1, LTBP1, TGM1, MSMP, CETP, MME, CLEC14A, SEMA6D, CNTN4, SPINK1, NPM1, ANXA7, CHMP3, HSPE1, CPAMD8, CD14, CRABP2, PCDH17, DMBT1, PSMA6, KIF5A, FKBP1A, TXNDC17, CD82, TSPAN3, KCTD12, LAMA5, CDH19, KPRP, SLC44A2, ATF6B, COX5B, HAGH, IL6R, SLIT2, ALDH2, RBP4, YWHAE, LDHA, PDIA6, PIP, ALDH7A1, ATP1A1, PAPPA, MEGF8, SDF4, DKK3, COG5, ALPL, SCRN2, ROBO4, MYL12A, SGSH, NAPA, CMPK1, BIN1, S100A16, SERPINF1, CHMP1B, NAXE, DNASE1, QPCT, PYGL, SIRPA, HINT1, CX3CL1, TPI1, CYB5A, MDGA1, IGSF3, HSPB1, RTN4RL1, B3GALNT1, APOA2, CHI3L1, SELENBP1, PSME2, AOX1, PLXNB1, ARPC1A, CACYBP, CFD, SLC22A2, VPS37D, COL5A2, CA1, SPINK5, LGMN, VGF, PROCR, APEH, ACP3, ARG1, CLTC, CD81, LRP2, EP400, HYOU1, ENTPD6, RECK, BPIFA1, AMY1A, TFF3, DPP4, CD55, KREMEN1, CAT, RAB1B, CFB, PLXDC2, ISLR, GAMT, SCGB1A1, CAPG, PCK1, ARPC5, CXCL12, MANBA, FCGBP, GPR180, HSPA8, FCGR3B, CAST, CAPZB, GHITM, A1BG, SH3BGRL3, PLD3, CRYL1, NPEPPS, ANXA11, EDIL3, TSPAN9, IGFBP5, GANAB, ENPP5, COL4A1, LAMA3, IGF2R, YWHAG, PGM1, DSC1, PCBD1, PPA1, AQP7, PGK1, BTD, TNXB, ATP6V1E1, CLTRN, AK1, CILP, RHCG, TWSG1, DBNL, F11, EEF2, GSTA1, CHMP1A, HSP90AA1, GALNT6, COL11A1, DCN, GNG12, PKD1, APLP1, ISLR2, CPNE3, S100A4, CRIM1, ETFB, PVR, GNAI3, STOM, ARPC4, PAM, NAPSA, SLURP1, CD109, ASPA, ATP6V1B1, FGFBP2, GGT1, MATN3, ACTN1, NDUFA8, TFRC, TMED3, ANXA6, FBLN5, GPC6, GLO1, CHMP4B, FAM3C, APP, TPST2, ADAM10, SULF2, PDXP, HSPA2, MT-CO2, EPHA10, PLXDC1, SCG2, LGALS1, CMBL, CHL1, SPAG9, ARPC2, ZG16B, VCAM1, ARSF, TXNDC5, TAC3, CDC42, TMEM132A, NAGLU, C1S, DCD, AMBP, PLAT, FOLR1, ATIC, APOA4, BAMBI, NCAN, ART4, CKB, ITIH4, ACY1, PCDH19, KPNB1, PLAUR, RAB2A, FAT4, EFEMP1, HABP2, HPCAL1, SDC4, GALM, PDGFRB, CHMP6, H1-5, EIF6, MMP7, MFGE8, P4HB, ALDH1A1, CHMP5, CD320, COL16A1, VWA1, GPC4, IMPA2, GSTM3, CADM2, C6orf120, SELENOF, CTSO, GGT6, IGSF8, CRYZ, GOT1, LOC102724971, CPE, PDIA3, GNPDA1, PFN1, GLUL, VPS4B, PDZK1, ENPP6, KIF12, S100A6, PROM1, AKR1A1, VCL, FOLR3, CREB3L3, PTK7, A2ML1, C4BPA, CTBS, PENK, CDH3, GNAI1, LY6D, RAP1B, EPHA1, RNASET2, TFG, UQCRC1, CP, RELT, HMGB2, ENPP2, VDAC1, SERPINA5, PGC, BROX, CRISP3, LAMA1, MYH9, LAMA4, APPL2, IGF2, NEGR1, GPRC5A, DLST, MSLN, SEMA4B, PLOD1, C8B, CADM1, L1CAM, COL2A1, STMN1, AGT, CRNN, SAMD9L, NDRG1, CAMP, GPC1, SFRP1, CSF1, PTPRF, GP6, CHMP2A, LIPA, IL1RN, H2BC13, C8A, PCYOX1, RAB21, FBP1, ATP5F1A, CTTN, MCAM, ADAM9, TNFRSF14, CDH11, CA2, ELANE, ARSB, CRB2, NGFR, ALDH9A1, PLAU, PCDH12, AKR7A3, BCAM, GALNT2, IVL, IGFBP4, B4GALT1, ORM1, ANXA5, SYPL1, CLSTN1, LYZ, CCT2, PRSS23, RNASE4, SERINC1, SH3GL1, RAB5C, REEP3, FAH, CHMP4C, ST3GAL6, SERPIND1, AKR7A2, PSMA4, YIPF3, LYPLA1, RIDA, CFI, PPT2, P2RX4, ACTR2, TOM1, RPSA, PTMA, CALCA, RNASE7, ANXA2, PACSIN2, ARPC1B, ARHGEF10L, GPX3, CNTN1, ATRN, OPCML, CTSC, EFNA1, COL9A2, ERAP1, MST1, HBB, PRDX3, TSPAN4, VPS4A, TPM3, FGL2, SAA1, IHH, REG1A, MBTPS1, PRG4, VTN, CHGB, PEBP4, CDH8, HBA1, TMEM176B, UBA52, B3GNT2, GLMP, CAPNS1, STX7, PKLR, RBP1, AZGP1, ADAMTSL4, C2, ACE2, COL1A1, ROR2, CRTAC1, SLC12A1, CLN5, BST1, KLKB1, NPHS2, FABP3, INAFM2, CALML3, LUM, LYVE1, DDR2, OGN, DDB1, RAB12, SMO, PRDX2, FAT2, SERPINC1, PTPRO, GNAQ, CAPN2, ITGB1, ST14, COX4I1, RACGAP1, NRP1, CADM3, ATP12A, TAGLN2, SERPINA4, PRDX6, GNB2, PTPRG, SRI, MPST, DPYS, EEF1G, IFNAR2, ECHS1, GLA, LIFR, SPP1, UXS1, FCER2, DPEP1, HSP90AB1, FAM151A, PGLYRP1, HEXB, PEPD, STIP1, UPK1A, FUCA2, CNDP2, YWHAB, SMIM24, CLIC4, SERPINA3, VIL1, COL6A3, IQGAP1, CCT7, NAGA, STXBP2, RAB14, GOLIM4, PSMA3, ST13, GPT, TIMP1, CD27, EML2, C1RL, TXN, COL6A1, LTBP2, PSMA1, NAMPT, TFF2, GPX4, LGALS3BP, DCBLD2, PCBP2, NECTIN4, LMNA, FBLN1, RTN4R, LGI2, ATP5F1C, DSP, NID1, EIF4A1, UEVLD, CTSL, RNASE2, ARHGAP1, APOD, GIPC2, RAB4B, TNFRSF1A, SLC22A8, ESAM, RAB1A, SEMA5A, TKFC, OVCH1, CLIC1, RNASE6, CHMP2B, TMED7, GSR, OLFM4, PTPRS, CD300A, EPHX2, AQP2, S100A8, RNH1, TINAGL1, CDH16, EPHB4, ARL15, KHK, CHGA, NTM, RAC1, DLK1, LMBRD1, GPSM1, LRG1, DCTN2, SCRN1, F13B, KIT, PRDX1, TMCO1, CAPN5, RRAS2, TXNL1, GGCT, FBXO2, MVP, GLG1, YWHAZ, IGFBP7, STC1, COX5A, MAN1A1, SLC5A10, TOR1AIP2, ENO1, HGFAC, UGDH, PCDHA6, BANF1, UQCRC2, STRADB, MMRN1, RACK1, F10, HADHB, ARL3, SLC13A2, MOB1A, ITLN1, C11orf52, PGAM1, PLXNB2, GM2A, SCEL, FUCA1, SDCBP, PGD, FREM2, ITFG1, APOC3, TNFRSF1B, ADGRF5, MIF, FTH1, GBE1, SUCNR1, TGFBI, SLITRK1, EFHD1, SFN, NAAA, RBP5, ATP1B1, GNAI2, NCCRP1, CFL2, CD276, UBA1, PSCA, RTN4RL2, SHMT1, DECR1, LAIR1, XPNPEP2, TGM2, PTPRD, B3GNT3, PNP, CD7, RAN, BAIAP2L1, JAML, ARMC5, RAB35, EFEMP2, ANG, ANXA10, SPRYD4, SPARCL1, AMN, PCDHB5, BTN2A2, RNF13, ALDH8A1, SPTBN2, ANXA1, MADCAM1, SOD1, HPN, COMT, F12, NEO1, AMY2B, PLOD3, COL6A2, SEMA4A, ATF6, RHOA, HEXA, TSG101, GPC3, DEF6, AKR1B1, MYH14, SERPINA1, HRAS, FLNB, DDAH2, FTCD, APCS, IDH1, PRND, PBLD, MYH10, ICAM2, TMEM106A, PRCP, EXTL2, SIAE, ANXA4, TPPP3, TOLLIP, GRB2, CORO1B, CD248, KLK1, ABO, CLMP, BASP1, SLC22A11, SVEP1, CD2AP, NECTIN2, FSTL1, KNG1, GMFG, B3GNT8, GINM1, EPS8, ART3, GAL3ST1, ACAT1

Column: 41390_2022_2431_MOESM2_ESM.xlsx-Supplemental_Table_S2-RCN3
Caption: identified by LC-MS/MS analysis were selected as candidate urinary sEV biomarker proteins (Supplementary Table **S10**)  Supplementary tables
Genes (1196): IL6R, CRYM, CLRN3, PTPRJ, AQP2, TPPP3, XYLT2, SERPINA5, NSFL1C, UMOD, CTSH, LMBRD1, KREMEN1, KCTD12, SCGB3A1, COL28A1, RNASE7, ACTN4, TAC3, PPM1L, IQGAP1, OLR1, GLUD1, COL5A2, NECTIN2, PPIA, TLN1, NTN4, OGN, GATM, APEH, COX5A, SBSN, SCRN1, S100A6, UPK1A, GIPC2, MYDGF, SERINC1, TF, RAPGEF3, TGFBI, STMN1, HSPE1, SPINT1, CHMP6, RNPEP, CPM, PGK1, FURIN, MLEC, AK1, NRCAM, TRIM29, CAP1, C1QBP, BLVRB, ESD, IDUA, CA2, GSS, FAM3B, CNTN4, CREG1, SLC4A4, P4HB, MAN2A1, PCYOX1, SERPING1, DDR2, PKLR, HSP90AA1, SMPDL3B, ARL15, MYO1C, SLC5A10, GALNT6, DCTN2, CDH15, RAB10, ASPA, GALM, C4BPA, LPL, MXRA8, OTUB1, PLAUR, ARHGDIB, ATP1A1, DSC3, SORT1, CSTB, AKR1B1, TWF1, PCDHB3, GNB1, SELENOF, CRP, LRP2, LYZ, KIT, CMBL, EPHA4, PPL, RBP5, VPS36, GGT1, C11orf52, CYB5A, TMOD3, ITGB1, SLC13A3, GSTO1, MDGA1, ATP6V1C1, COL4A6, IGK, NUDT5, PPIB, TPM3, SLC31A1, SMO, PTGR1, CNP, GSTM3, QDPR, S100A7, F13B, ITIH5, HNRNPU, DSC1, PRSS8, CALU, CRYZ, COL4A1, TTC38, HADHA, CCT4, CCT7, SLC6A19, SPON1, FTCD, HEXB, CALB1, CKB, PRCP, ATP5F1C, SEMA6D, ALAD, TUBB, IFT25, JCHAIN, BAMBI, PCDHA6, VASN, VGF, AMBP, APPL1, TMED3, PLXNB1, CDHR5, YWHAG, PSME2, AQP7, ATF6B, EGFR, GAL3ST1, MAMDC2, CRIM1, NUCLEOLIN, UCHL1, SEMA5A, PITHD1, EML2, VWF, RPS2, PDCD6, LYPLA1, AOC1, PRSS2, PEF1, F7, NIT2, PTER, RRAS2, LTA4H, LIFR, FBN2, CUTA, DEF6, PRDX2, PSMA1, S100A16, DCN, EIF3E, ANXA7, CHMP4A, ANGPTL3, ALDH8A1, ALPL, CALML5, HBA1, ULBP3, CHMP1A, QPRT, PDZK1, PTPRS, SIRPA, DPP4, MFSD12, BAX, ARPC5, ACE, ST3GAL6, EEF1A2, TXN, EFHD1, ABHD14B, FUCA1, DAB2, GLUL, NIN, BANF1, YWHAQ, CHMP1B, SLC34A1, VTN, STC1, ATP5PD, SEMA4B, CHMP5, APOD, TOLLIP, LAMA4, GOLIM4, CORO1A, BCAM, GALE, MASP1, ARHGAP1, SUCNR1, HPX, VPS37B, DPP7, PLOD3, COL11A2, CHMP4C, ITFG1, ARPC1A, BKGD, NRP1, SNAP23, SERPINB4, HRAS, LGALS7, F11, TGM2, SLIT2, CAVIN1, NT5C, HPD, ARPC3, LBP, ERAP1, CD151, SLC15A2, FCGBP, RTN4R, IGF2, RAB7A, ADAM10, SLC17A5, ENPEP, RHOA, CLU, ORM2, IDH1, ATP6V1A, FSTL4, SERPINB3, NAAA, NAPRT, ECH1, CAT, ARHGDIA, EZR, GNAS, SFTPD, PCBP1, CFL2, PCDHB5, EDIL3, SKP1, APP, RAP1B, VDAC1, NHERF1, NAPSA, PDGFRB, LYPD6B, CAPZA2, SERPINB6, ACY1, LNPEP, SERPINA1, GRN, PTMS, ENO1, SOD3, FABP1, CHI3L1, DDB1, CRYL1, AKR1A1, RAB29, SYPL1, TAGLN2, FOLR3, AMN, CA4, ITIH3, ENPP4, DMP1, GBE1, BAIAP2, NUTF2, PSAP, DPEP1, CAST, ENPP6, B3GNT8, SPTBN2, SEMA6C, H2AC14, CD63, PSAT1, ALDH1A1, LSR, PLXNB2, HYOU1, TMED10, GLB1, PGA5, GPT, TMT1A, ADGRL3, HABP2, VDAC3, GNAI3, IGF2R, NQO2, B4GAT1, CRYAB, NPR3, PFN1, TMCO1, HSP90AB1, SCEL, YWHAE, SLPI, ARL8B, TKFC, GNA11, SLITRK4, LMLN, FCN3, RACK1, CALCA, PRDX6, ANGPTL6, PTGDS, RNASE4, NPC2, UQCRC2, ENPP5, ASAH1, CLTC, PPIC, TMEM106A, IL1RN, DDX39A, DNPH1, SLC1A1, CACYBP, FBXO2, EXTL2, RAB12, SPTAN1, TNFRSF1A, DAG1, PENK, FABP3, F11R, TMSB4X, MPO, PTK7, COL5A1, SOD2, IGLL5, GSTA1, CPNE8, PKP1, COX4I1, ENDOD1, PTPN13, PCSK1N, PSMA6, RAB5B, CD55, ACP2, STOM, CDH1, BST1, NDUFA8, CDC42, ANXA4, ISM2, TIMP1, MVB12A, RPS10, BCAN, ARPC4, ST14, RAB1A, MYO6, XPNPEP2, PLD3, CHMP2A, GGCT, ARPC1B, GDI2, TOR1AIP2, PHPT1, RAB35, PPT1, EIF5A, HSP90B1, LASP1, ITM2B, EFNB1, ITIH2, SPRR3, APOH, ATRN, CMPK1, LSAMP, TXNDC17, SYNGR2, MMP7, MVP, SPINT2, LAMP1, IST1, CDH16, PKM, PTPRK, ROR2, RPS8, FKBP1A, MYH9, PTMA, MSN, ANGPTL1, VCAN, RAB14, CCT8, FGFBP2, MXRA5, RAN, SHBG, DBNL, UQCRC1, GALNT1, GAA, GCNT2, LGALS3, RAB1B, VPS4A, CAPN1, PDCD6IP, ANXA6, ST13, TUFM, ECHS1, SLC35F6, MAN2A2, CCT6A, APLP1, PROC, PACSIN3, GBA1, TKT, CLTRN, MSMP, SLC36A2, SLC12A3, OVCH1, ENTPD6, HSPB1, MBTPS1, CDH8, SERF2, PCDHGC5, INAFM2, ACTR3, ATP6V1B1, CD9, RPL14, RAC1, RENBP, SORD, LGALS3BP, PRDX5, SPAG9, H1-0, TMED7, IGSF8, H1-2, ACO1, VPS28, GAPDH, LEAP2, CD14, GP5, ADH5, RTN4RL1, PKD2, EPS8L2, CST4, SEMA4A, TACSTD2, KPRP, TSG101, MATN3, FLOT1, PYGL, RNASE6, RBP1, ANP32A, CPE, FDX1, GPRC5B, VMO1, FAT2, ARHGEF10L, PODXL, EPHA10, PSCA, CLSTN3, S100P, GPX4, RALB, C1QTNF5, GNAQ, TMEM192, LY6D, JAML, DSP, GDI1, TTYH3, VNN1, CSRP1, TREH, TLR2, SLC22A12, CD82, MFGE8, WDR1, ATP6AP1, NPM1, RHCG, UXS1, EIF4A1, ARG1, EVPL, HBB, ANPEP, AKR7A2, MME, S100A14, CTSV, GPC6, SLC22A6, VCP, CTSD, ADAMTSL4, SULT1C2, SLITRK3, CPB2, GCA, GDA, CPXM2, RACGAP1, PGAM1, UGDH, VCL, C2, RELA, SCRN2, GLRX, GALNT18, PLAT, FSTL3, MIF, COG5, TMPRSS2, PDXK, KNG1, GSR, BBOX1, BLMH, SAMD9L, GCHFR, EEF2, HDGF, HINT1, HMCN2, RCN1, BHMT, GOT1, NOTCH1, CAB39, MIOX, MGAT5, AZGP1, MDH2, SIGLEC1, CUBN, IGFBP4, UBA52, NAMPT, ADAMTSL2, APPL2, CAPZB, RPSA, ADGRG1, NUCB2, TYMP, CHMP3, TXNL1, GNB2, APOA1, HMGB1, PI3, ADGRL2, PAXX, VWA1, TSPAN4, PRKCSH, PSMF1, NPY, KIF5A, DYNC1H1, CDC5L, C4B, ABI3BP, FTL, JAG1, UBA1, CAPNS1, PPP2CA, CDH11, STX7, AHCY, CBR1, SLC3A1, MUC2, SERPINA3, SLC22A11, PIGR, NAGLU, FAH, S100A12, BAIAP2L1, A2ML1, MOB1A, CYSTM1, GPSM1, HSPA9, ADAM22, HPCAL1, OAF, PDIA3, PDIA6, EPCAM, CD1D, REEP3, SH3GL1, SELENBP1, CDH19, BASP1, IGSF3, STIP1, AOX1, PFKL, KLK7, PSMC1, GNPDA1, CRNN, SLC5A12, ARL3, IMPA2, TRPV5, PAPPA, EEF1D, STK11, RNH1, ADAM9, SLITRK1, RPS12, PITPNA, EIF6, RAB21, WASL, EEF1G, EPS8, SHISA7, KLKB1, ARPC2, F2, COL16A1, YWHAB, SLC2A2, TMEM176A, GPX1, ADGRG6, VIL1, AKR7A3, ANXA11, PSMA3, CNDP2, ATP6V0A1, PRDX1, GLMP, SCG2, STRADB, HSPA4, CTSF, BSG, CHMP2B, HPN, ALCAM, CD177, FLOT2, KRT18, MIA2, ATP6V1E1, S100A9, COL9A2, B4GALT3, ORM1, VSIG4, LRPAP1, HLA-DMB, HSPA5, SAT2, FTH1, AQP1, MEPE, LDHB, GOT2, NOMO1, PLS3, TSPAN1, PRNP, C8B, COL6A2, PPP2R1A, ADGRF5, COMT, IHH, UBE2L3, PGLS, RANBP1, CRB2, CD44, RBBP9, SLC12A1, PACSIN2, KPNB1, DDAH2, HPGD, VIM, B3GNT3, DDC, PSPH, SERPINB5, SLURP2, GMFB, TMEM132A, CLIC4, ARMH4, PLG, GLO1, ACP3, FBLN2, SLC7A8, PNPO, ACVR1, ABCB1, NCSTN, PEBP1, UGP2, SRGN, PRH1, CCT2, CIAO1, ASL, DKK3, RAB4B, NRXN1, APRT, HBD, APOA4, EPS8L1, NDUFB10, SLC44A4, PCBD1, LAMA3, S100A11, SIAE, LMAN2, SLC38A10, MAN1C1, CNTNAP3, COL2A1, NUCB1, CORO1B, LMNA, ENTPD5, GALNT2, CPVL, HLA-DRA, ITIH1, HMGB2, COMMD9, SVEP1, GNPTG, SAA1, EGF, RAB13, PROCR, MAN1A1, ANXA3, ATP6V0A4, STX3, SLC26A4, SDC2, ALDH1L1, CELSR2, SLC23A1, PSMA4, PBLD, GRB2, JUP, SEMA7A, ACTR2, PHGDH, CAPG, CTSB, MET, S100A4, TPST2, ABHD14A, CZIB, FSTL1, AHNAK, MARCKS, RECK, RAB5C, SLC5A9, PCK1, F9, TXNDC5, PSME1, PGD, THSD7A, ALDOA, SUCLA2, PALS1, SCIN, SLC13A2, SDC4, CPQ, CLCA4, DSTN, CADM2, CAPN2, LGI2, ARMC5, PCBP2, LIPA, ENPP7, MUC1, FRK, SLC25A3, SLC3A2, PLSCR1, RAB11A, BIN1, GANAB, NCAM2, CTSO, DLL1, SULT1A1, EPHX2, ATOX1, HK3, NAPA, PLCD1, F10, HGD, LAMP2, ZG16B, RALA, GMFG, ALDH9A1, FGFR2, DECR1, CD7, GPRC5A, SLC22A2, PCDH19, KHK, GSTP1, FOLR1, MDH1, GPRC5C, NAXE, ADH6, PTPRD, LAMA1, PAFAH1B1, MYH14, CRABP2, ACY3, ANO6, PGP, CEACAM7, CAMP, ELANE, CAPN5, CD2AP, DCD, CRTAC1, GPI, SDCBP, CACNA2D1, VPS37D, TUBA1C, RPL8, P2RX4, APOE, TOM1, SUSD2, ULK3, ACAT1, HSPA8, DEFA3, TALDO1, VTA1, PROM2, HTRA1, SH3BGRL3, ENPP3, LRRN4, ATP6V1G1, LY75, ASS1, ERO1A, G6PD, FBP1, B2M, SLC5A2, BROX, TM7SF3, MAN1B1, CDH23, SLC2A5, RIDA, PTPRN, IVL, MMP2, SLC22A8, LILRB4, BDH2, RAB2A, ADAMDEC1, CCT3, ATP5F1A, YWHAZ, ATP6V1H, RPL4, CC2D1A, PEPD, CA12, C5orf15, MASP2, ANXA1, BOLA2, CD81, ANXA10, SPRYD4, THY1, NCAN, ECM1, KIF23, COPG1, S100A10, NBL1, LOXL2, UEVLD, ACTN1, CAPZA1, POMGNT1, CD59, ALDH7A1, SFN, UBR4, COX5B, FAM151A, DCXR, LTF, PSMA5, AZU1, PCDH17, DDAH1, MYL12A, GNAI1, SERPINB12, APOC1, C6orf120, GRHPR, PSMA7, CR1, LOC102724971, CEACAM8, LCN2, LAP3, HS6ST2, APLP2, EHD4, S100A8, PTPRO, LDHA, TCN2, ALDOB, SRI, GGACT, GNAI2, LGALS1, ETFB, CLIC1, UPK2, HADHB, CFL1, PDIA4, B3GALNT1, EHD1, CASP14, ATF6, ABO, MTHFD1, COTL1, SLC5A8, TPI1, MPST, PROM1, PTGES3, COL1A1, SCARB2, CAND1, PTPRM, NPEPPS, MGAM, ANXA2, H4C1, SET, SNX18, SLCO4C1, STXBP2, SPINK5, GNA13, ZDHHC1, FAT4, FAM234A, B4GALT1, COL1A2, DBI, SPARC, EP400, NRP2, SPP2, SGSH, YWHAH, NPTXR, ANXA5, SLITRK6, TSPAN9, KCP, CX3CL1, ATP6V1B2, ATP12A, MITD1, MYH10, PNP, PKD1, SPOCK2, COBLL1, PGM1, PRND, SLC44A1, CDSN, ZMPSTE24, KIF12, TPP1, MUC5B, GPD1, TGM1, GINM1, B3GNT2, FLNB, TNFRSF10C, ARPIN, PLXDC1, ASRGL1, RDX, PARK7, BPIFA1, DCBLD2, HEXA, GNG12, H3-5, CALML3, MTAP, GAMT, PDXP, SPRR2B, COL11A1, CP, NDRG1, HSPA1B, NPHS2, NCCRP1, GLOD4, AKR1C3, NPR1, TFG, CTTN, CPNE3, SOD1, NRXN3, ATP1B1, HAGH, ISLR2, LCP1, COPB2, FGL1, VAT1, CPAMD8, SMIM24, CCT5, C5, CHMP4B, PPA1, LRRC19, H1-5, ACE2, CALR, FABP5, CALM3, FREM1, CAPN7, CANX, DPYS, ART4, TFRC, MELTF, SLC44A2, FUT6, CTSG, PRTN3, ATIC, VPS4B, FLRT2, CHCHD3, EFCAB14, IFNAR1, HNRNPA2B1, SHMT1, MYL6, ARF1, PDGFD, TNFRSF8, HSPA2, IGFBP5

Column: 41390_2022_2431_MOESM2_ESM.xlsx-Supplemental_Table_S4-gene_name
Caption: identified by LC-MS/MS analysis were selected as candidate urinary sEV biomarker proteins (Supplementary Table **S10**)  Supplementary tables
Genes (378): OAS1, MYOF, IRF9, IFIT2, IFI16, ARG2, TRIM38, CD274, CXCL10, GBP4, SLC25A28, CCDC92, GPX2, VAMP5, UBA7, CSRNP1, IFI30, MAB21L2, MS4A4A, ETV7, TDRD7, CTCFL, XAF1, ATP10D, PSMB9, RNF213, CD74, S100A8, GCA, DTX3L, SNN, PIM3, GLRX, DEFB1, IL6ST, MTHFD2L, IRF7, CLEC2B, GMPR, CX3CL1, HSH2D, CHMP5, TNK2, RAB27A, RASSF4, ULK4, MASTL, CASP7, CDKN1A, SUN2, CLCN5, SPTLC2, MVB12B, SLFN12, ABCA9, IRF1, SAMD9L, WHAMM, RETREG1, KIAA0040, APOL2, PARP12, UPP2, HEG1, MAFB, LRG1, FNDC3B, SOCS2, PNPT1, AMPH, AKT3, COMMD3, SP100, DDX60, ANKFY1, VMP1, TMEM255A, WARS1, DDX3X, MT1M, ABTB2, APOL3, TRIM34, TAGAP, THBD, NDC80, GJA4, IFIH1, APOBEC3G, LGMN, APOL1, SERPING1, ERLIN1, CRY1, SPATS2L, RNF24, B2M, MAP3K14, IFIT5, IFI44, OAS2, B4GALT5, UNC93B1, TCF7L2, PUS1, SIGLEC1, FKBP5, STAT3, FLT1, SLC16A1, RTP4, PPM1K, SP110, ADM, TBX3, C1S, RASGEF1B, CLEC4D, OGFR, ADAR, IL1RN, MSR1, LAMP3, HERC6, GALNT2, ANXA2R, ENPP1, EHD4, STAT2, TXNIP, RNF19B, N4BP1, BATF2, P2RY6, PMM2, CCL5, PDGFRL, MT1F, ELF1, C4orf33, STAP1, CRP, DYNLT1, GK, CEACAM1, EPSTI1, SMAD3, ZBP1, HK2, CCL2, TNFAIP6, CD80, CCL8, HSPA6, RGS1, DHX58, TLR7, NUP50, DCP1A, HPSE, OASL, ARHGAP17, PLSCR1, CLEC4A, SPSB1, OAS3, AQP9, PABPC4, TLK2, IFITM3, MYD88, IFI44L, SAMHD1, HLA-G, ETV6, ANKRD22, GTPBP2, LIPA, USP18, GPATCH11, PML, CD38, GBP3, ZC3HAV1, SLFN5, CNP, APOL6, SQLE, CYTH1, STEAP4, CXCL11, GBP5, ISG20, ARHGEF3, BCL3, MAP3K5, EXT1, GBP2, MKX, RIGI, TRIM14, SAA1, MAX, IMPA2, EIF2AK2, TAP2, PTMA, TRIM56, CFB, IFITM1, SOCS1, CD69, DDIT4, FBXO6, MCUB, PXK, HES4, TMEM51, TYMP, LEPR, TRIM25, CCR1, ODC1, SSBP3, BLVRA, TRAFD1, TNFAIP3, LGALS3, HERC5, CASP1, IL17RB, PAK3, ZNF107, GEM, HLA-F, STAT1, TREX1, MT1G, TRIM21, JUNB, IFI6, BTN3A3, FZD5, NAPA, AHNAK2, FFAR2, MOV10, SLC25A30, IDO1, PSMB8, ABLIM3, SECTM1, DEPP1, AIM2, PRAME, ATF3, CDK18, PFKFB3, DUSP5, NEURL3, CDK17, JADE2, CYP1B1, HESX1, TNFRSF10A, TLR3, LGALS9, FCGR1A, ZBTB21, CD9, BLZF1, ALDH1A1, EPAS1, PLIN2, PADI2, LMO2, SAT1, RPL22, PLAAT4, IGFBP2, STARD5, IRF2, CMTR1, NFIL3, IFIT3, PNRC1, MCL1, NOS2, BIRC3, APOBEC3A, HLA-C, CCL19, SLC15A3, NCOA3, RBCK1, LAP3, IL15, UBE2L6, SIRPA, BMAL1, GAK, CPT1A, IFNLR1, CCND3, CES1, TRIM5, SERPINE1, VEGFC, GBP1, RBM43, ISG15, TNFSF10, SERPINB9, NCF1, NPAS2, GZMB, TMEM268, RTCB, LY6E, RNASE4, SLC1A1, CD163, NAMPT, ZNF385B, RIPK2, IFIT1, SCARB2, RNF114, ANGPTL1, TIMP1, ADAMDEC1, NOD2, IL15RA, RBM25, TENT5C, NRN1, CXCL9, PRKD2, IFITM2, CREB3L3, PLEKHA4, G6PC1, TFEC, FAM241A, OPTN, MICB, HLA-E, FNDC4, GCH1, MT1H, PMAIP1, ALYREF, TENT5A, TGFB1, IL1R1, COXFA4L3, BUB1, IFI35, BCL2L14, NMI, SAMD4A, CCNA1, MAFF, BAG1, FUT4, PARP10, IFI27, EIF3L, CCL4, YBX3, NT5C3A, CEBPD, PI4K2B, SCO2, TAP1, PDK1, TNFSF13B, IFNGR1

Column: 41390_2022_2431_MOESM2_ESM.xlsx-Supplemental_Table_S5-Unnamed_0; 41390_2022_2431_MOESM2_ESM.xlsx-Supplemental_Table_S6-Unnamed_0
Caption: identified by LC-MS/MS analysis were selected as candidate urinary sEV biomarker proteins (Supplementary Table **S10**)  Supplementary tables
Genes (194): CD151, LAMP2, B2M, UBA52, COL11A2, LEAP2, HSPB1, LRP2, PENK, IGLL5, NECTIN2, DEFA3, CD59, PLG, GPRC5C, SLURP2, APOA4, H4C1, GPRC5B, ENDOD1, H2AC14, PHPT1, CRNN, ASAH1, PRDX1, PRCP, APOD, EZR, LMAN2, CLU, CAMP, SH3BGRL3, PSAP, COL1A2, HSP90AA1, F2, ALDOA, PTMA, CDH11, HMGB1, TMCO1, S100P, PTPRJ, LGALS3BP, BSG, ANXA2, COL11A1, MSN, PTGDS, CSTB, MME, ATRN, FOLR1, NUCB1, ALDOB, F11R, FBLN2, LY6D, MYH9, RHCG, GAPDH, GLB1, CTSB, CUBN, S100A7, AZGP1, APOH, NDUFB10, MXRA8, APLP2, UMOD, SERPINA5, JCHAIN, FABP5, TXN, ENO1, BLMH, PPIA, CHMP5, DSP, PEBP1, CALML3, NPC2, DSC1, PODXL, H1-0, INAFM2, APOA1, CTSD, PFN1, PRSS8, HPX, IGSF8, FAT4, KRT18, PRH1, KNG1, MASP2, PTPRN, S100A9, ANPEP, COL2A1, CALM3, DPP4, THSD7A, FSTL1, CHMP1A, SOD1, SERPINA1, LAMP1, NCAN, CP, TF, DMP1, CDC5L, ANXA11, NAGLU, TSPAN1, IGK, MUC1, PGK1, SDC2, ITIH2, SPINT2, SCG2, ATP6V1A, ORM2, SPTBN2, CD55, CHMP2B, ZG16B, CD9, PDCD6IP, S100A8, LMNA, CHMP2A, EGF, CAT, HEXB, VASN, PKM, ECM1, CD44, PRNP, AMBP, CEACAM8, GPI, ORM1, IGFBP4, VMO1, COL5A2, MAN2A1, CD14, HSPA8, HBA1, TXNDC5, CALML5, COL1A1, ST3GAL6, TPI1, COG5, SPARC, CASP14, EFNB1, APOE, VGF, SIRPA, RALB, CHMP1B, SERPING1, MYDGF, C8B, SERPINA3, H1-2, SDC4, LSAMP, PIGR, HBB, PTPRS, LGALS3, GNAS, AKR1A1, CR1, SOD3, SPOCK2, GRN, APP, LYZ, SPINT1, CHMP4B, THY1, DCD, VTN, CDH1

Column: 41390_2022_2431_MOESM2_ESM.xlsx-Supplemental_Table_S7-gene
Caption: identified by LC-MS/MS analysis were selected as candidate urinary sEV biomarker proteins (Supplementary Table **S10**)  Supplementary tables
Genes (242): NDRG1, FDX1, MBTPS1, COMMD9, ZG16B, VTN, FOLR1, ISLR2, DPP4, JAML, IQGAP1, OTUB1, CRP, CD151, SLC17A5, TRPV5, SLC22A12, PHGDH, HSPA8, HEXB, SMPDL3B, CREG1, LYZ, EHD4, CAPN2, CAPZA1, C5, S100A4, BPIFA1, PCDHB3, PRCP, SERPING1, FCN3, SERPINA3, ENPP3, RAB5C, SLC22A8, RTN4RL1, AQP7, LMBRD1, AK1, GATM, PLOD3, CD44, LGI2, HSPA2, SDC2, CACYBP, ADGRG6, ENTPD6, HSPA4, CHMP2B, IGFBP4, MIOX, TMEM192, VCL, IGK, CP, FBLN2, SVEP1, LAP3, COL1A2, NOMO1, PRNP, APOD, GBA1, AMBP, COL2A1, RAB2A, TLN1, SLC5A9, CD59, GSS, NAPA, ACTR2, MLEC, FUT6, GNA11, TMCO1, FREM1, PENK, VGF, POMGNT1, RAB10, VAT1, GNAI1, ATP6V0A1, KCTD12, CD55, BOLA2, STK11, CAPNS1, COPG1, ARPC5, NUDT5, CTSF, DDB1, LYPLA1, RAB5B, CACNA2D1, NPR1, ARPC4, PLXNB1, NAAA, GNAI2, HMGB1, ANXA10, PITHD1, PRH1, LMAN2, SLC2A2, CPAMD8, LIPA, SERPINA1, ASAH1, CTSO, RAB35, APOC1, LNPEP, UPK2, CDH11, EPS8L1, FGL1, ZDHHC1, ANPEP, GPX1, CAB39, PCBP1, PDIA6, PALS1, PEF1, MOB1A, CTSD, PCBD1, SUCLA2, RAB4B, ATP6V1A, PPP2R1A, EPHA4, FLOT2, TOM1, CZIB, CEACAM8, ENTPD5, ISM2, B3GNT8, C1QTNF5, SMO, F2, TGFBI, SEMA4A, STXBP2, RBBP9, CLU, SLC1A1, CCT8, SCG2, SNX18, PFKL, RAB11A, GALNT2, TTC38, F7, YWHAH, ULBP3, DMP1, SCRN2, PKM, GLB1, LGALS3BP, SLC5A8, LEAP2, LRRC19, FRK, LCP1, COL1A1, ATOX1, CD82, CALML5, EML2, GDI1, INAFM2, GNA13, IFT25, ANGPTL3, CA4, FAT2, SLC6A19, PSME2, ARHGAP1, SLC31A1, HTRA1, ITIH5, TGM2, TFRC, ABO, SLC22A6, KIF23, RAB29, IL1RN, PTPRN, TMEM106A, ULK3, HLA-DRA, DSTN, APP, MFSD12, H2AC14, SAT2, SPRYD4, GCA, ERO1A, EGFR, ALAD, GBE1, GALNT1, IHH, CAPN5, DCD, YWHAQ, GCHFR, GAPDH, EPHX2, STRADB, ANO6, NCAM2, B3GNT3, AOX1, SLURP2, GRN, GAL3ST1, CCT4, EPHA10, VPS36, QDPR, GPT, P2RX4, SPINT2, PPP2CA, NAXE, ENPP7, PKD2

Column: 41390_2022_2431_MOESM2_ESM.xlsx-Supplemental_Table_S10-Gene_name
Caption: identified by LC-MS/MS analysis were selected as candidate urinary sEV biomarker proteins (Supplementary Table **S10**)  Supplementary tables
Genes (19): SERPING1, GRN, LGALS3BP, LYZ, CD44, VGF, HMGB1, CTSD, ASAH1, SERPINA1, SDC2, DPP4, GLB1, LEAP2, CD59, HEXB, ATP6V1A, ANPEP, CEACAM8
